Paper: PMC4105882
Source: Rummagene, which extracts columns of genes from supplementary tables. Genes are given as human symbols even where the study used another organism, and not in the table's order.

Column: s13041-014-0049-y.nxml--Gene_name
Caption: to establish how many protein isoforms are currently known for each G-protein subtype (Table **1**)  G-protein isoformsGNAI1GNAI2GNAI3GNA11GNA12GNA13GNA14GNA15GNALGNAOGNAQGNASGNAT1GNAT2GNAT3GNAZGNB1GNB1LGNB2GNB2L1GNB3GNB4GNB5GNGT1GNG2GNG3GNG4GNG5GNG7GNG8 (alias GNG9)GNG10GNG11GNG12GNG13GNGT2 (alias GNG8 or GNG9)
Genes (33): GNA11 GNA12 GNA13 GNA14 GNA15 GNAI1 GNAI2 GNAI3 GNAL GNAO1 GNAQ GNAS GNAT1 GNAT2 GNAT3 GNAZ GNB1 GNB1L GNB2 GNB3 GNB4 GNB5 GNG10 GNG11 GNG12 GNG13 GNG2 GNG3 GNG4 GNG5 GNG7 GNGT1 RACK1

Column: s13041-014-0049-y-S1.xls-Additional_file_1-Unnamed_4
Caption: to establish how many protein isoforms are currently known for each G-protein subtype (Table **1**)  Additional file 1Detailed information about G-protein isoforms. In this table all G-protein isoforms along with annotations extracted from UniProt and EntrezGene are shown  Click here for file
Genes (26): GNA12 GNA13 GNA14 GNA15 GNAI1 GNAI2 GNAI3 GNAL GNAO1 GNAQ GNAS GNAT3 GNAZ GNB1 GNB1L GNB2 GNB3 GNB4 GNB5 GNG12 GNG13 GNG2 GNG7 GNGT1 GNGT2 RACK1
